Paper: PMC4991425
Source: Rummagene, which extracts columns of genes from supplementary tables. Genes are given as human symbols even where the study used another organism, and not in the table's order.

Column: oncotarget-07-19884-s006.xlsx-Sheet1-Antibodies; oncotarget-07-19884-s005.xlsx-antibody_and_primers-Antibodies
Genes (10): CD8A, IL6, CD163, STAT5A, FOXP3, CD68, CD4, CXCL1, CD14, TRAF2

Column: oncotarget-07-19884.nxml--Unnamed_0
Caption: CD4 positive T cells within the tumour nest and the “NFκB on” subgroup (Table **2**)  p-values of Chi-Squared and/or Fisher's exact tests of IHC-based correlations between “NFkB on” or “NFkB off” subgroups and immune markersN= 53CD8StromaCD4FOXP3CD68CD68:CD8CD14CD163
Genes (6): CD4, CD14, FOXP3, CD8A, CD68, CD163

Column: oncotarget-07-19884-s003.xlsx-TopElasticnetDEG_txt-Unnamed_1; oncotarget-07-19884-s005.xlsx-Refined_ElasticNet-gene_symbol
Caption: and further refined based on most statistically significant fold changes (Supp Figure 2B(iv) and **Supp Table 2**
Genes (28): GBP1, IFI44L, STAT1, CXCL9, LYZ, CXCL10, SRGN, MX1, GBP5, IFI44, CALHM6, CMPK2, IRS1, RTP4, FYB1, APOBEC3G, SLC5A6, RARRES1, EPSTI1, CD274, OAS2, GBP4, SLC7A11, RNF213, ISG15, TAP2, OAS3, SRCIN1

Column: oncotarget-07-19884-s002.xlsx-ElasticNet0_3sig_txt-Supp_Table_1; oncotarget-07-19884-s005.xlsx-Full_ElasticNet-gene_symbol
Caption: identify the BRCA1-/NFκB+ subgroup, an ElasticNet computational analysis was applied (Supp Figure 2B(iii) and **Supp Table 1**
Genes (124): C1orf35, SLAMF7, CCT3, APOBEC3G, MSRB3, NUAK2, OXNAD1, ISG15, SLC7A11, EVI2B, ARHGEF40, MZF1, PI4K2A, PIM2, CNOT11, EIF4G2, CHORDC1, LYZ, ABCF3, EIF2AK2, THRA, EGFR, CTSC, MX1, DUS1L, FGL2, TENT5C, OAS2, CSTF3, DRC9, RAB5A, DTWD1, DTX4, CMPK2, PLCE1, MPV17, CD44, SRGN, CTSS, PCGF2, OSBPL6, PSMD2, STAT1, GOLGB1, IFI44, CCDC25, SYNRG, RNF213, TAOK3, PATL1, NRIP3, SRP72, MCL1, PI4KB, RFX5, CAPRIN1, UHMK1, DTX3L, OTULIN, ENO1, ING1, EPSTI1, LDHA, PDE4B, CD59, C1GALT1, CALHM6, MOSPD2, PSMB2, CD47, GBP1, CXCL10, TAP2, MSL1, CXCL9, CPSF7, NDUFAF6, EML4, CHD4, CDC42SE2, SPEG, ETV7, GBP4, MXD1, CD74, CD274, CD86, PNKD, GIMAP4, ADAR, FYB1, RTP4, SRCIN1, NLGN2, NDFIP1, USP22, GSDMD, IRS1, NECAP2, IFI44L, PSMB4, UGP2, NUDCD3, SLC5A6, YBX1, MTRR, CMTM6, SLTM, USP7, CKAP5, CBFB, NAV1, GBP5, OAS3, FCER1G, IFIH1, GSN, ASCC3, ITGB6, TRIM21, CAVIN1, RARRES1, COA8, PSME4

Column: oncotarget-07-19884-s005.xlsx-cell_line_BRCA1_NFkB_targets-Unnamed_1
Genes (146): LUM, MGAM, H2AC16, S1PR1, RASGEF1A, CXCL10, PLXNC1, FKBP15, CSNK1G1, FA2H, MCAM, TNFRSF11B, DEPDC1B, FST, AMIGO2, JCAD, SOD2, CXCL2, DSC3, FABP4, ANXA6, FGFR2, FYN, AKR1C1, KALRN, KIAA0513, CXCL8, BPIFB1, FOXA1, RHOV, PIKFYVE, RAB32, AKR1C2, RARRES2, SERPINE2, HPS3, RNASE4, YTHDC2, KRT6A, KRT23, PTX3, JPH1, KLF12, ANKRD2, CD36, CTDSPL2, NFAM1, HMGA2, FAM171B, PDE7A, SESTD1, ANKRD1, ERBB4, PTGS1, CARF, AKIRIN2, FZD8, COL27A1, QKI, SLFN5, RGS7, SYT8, CPNE4, SCAND3, LTB, ZNF234, ATF7IP, UNC13A, SRGAP3, TNFAIP3, GPX2, DNAJB6, SDR16C5, SAMSN1, KYNU, OLR1, FLVCR2, SLC12A5, TNC, BMP5, SYNGR1, CP, ST18, SERPINB2, CLDN1, BICDL1, RNF180, C1S, CTSC, DGKE, IL1B, MAST4, GPR37, C3, MYRFL, SVEP1, IRAK2, NEFL, CPSF6, KCMF1, IL2RG, BIRC3, SCG5, ATXN1, SERPINA3, SHANK2, SPART, DPY19L1, DNAAF4, STX3, TSLP, SETBP1, IVL, ALDH1A1, TNS1, TP63, FOXI1, NKD2, TRIB2, ART3, CCDC50, HPGD, C1RL, CITED2, IL1A, NEDD9, HSD17B2, CXCL17, MED13L, ZFP91, BPIFA1, NR4A3, ARHGAP31, LACC1, SLC6A14, DPH6, HOXB9, GBP1, AADAC, CCL20, FZD3, CLCN5, DIO2, SULT1C2, CXCL1, ZNF138
